Gene lists read by software from the paper's tables and supplementary files (Rummagene). Names were converted to human gene symbols, whatever the organism studied; row order is not kept.

Genes (8): CPT1C, CD36, CPA3, SLC2A3, CCL22, KCNE4, RASGRP2, NFATC1
Column: 2719739.f1.xlsx-Correlation-varX
Caption: Supplementary Table 1: the correlation between the eight genes in the risk score model and markers of immune cells  Click here for additional data file

Genes (57): LAG3, CD86, PTGS2, STAT5B, KIR3DL1, CD19, STAT3, TBX21, CEACAM8, IFNG, CD163, CCR8, CSF1R, HLA-DQB1, CD68, KIR3DL3, CTLA4, GATA3, IL21, KIR2DL1, STAT5A, NRP1, VSIG4, FOXP3, HAVCR2, NOS2, KIR2DL3, CCL2, PDCD1, ITGAX, CCR7, KIR2DL4, CD79A, HLA-DPB1, STAT1, ITGAM, STAT4, CD3D, CD8B, CD1C, TGFB1, STAT6, TNF, IRF5, CD8A, IL17A, IL10, CD3E, HLA-DRA, GZMB, IL13, BCL6, HLA-DPA1, CD2, KIR3DL2, MS4A4A, KIR2DS4
Column: 2719739.f1.xlsx-Correlation-varY
Caption: Supplementary Table 1: the correlation between the eight genes in the risk score model and markers of immune cells  Click here for additional data file

Genes (23): SPHK1, CCL22, MMP1, PDE1B, APLP1, BGN, CD72, CPT1C, VEGFC, NGFR, NFATC1, GPX3, CHST1, SLC2A3, RASGRP2, CD36, SERPINE1, LRRN2, FBLN7, KCNE4, CPA3, KCNJ8, SIGLEC1
Column: BMRI2020-2719739.nxml--Variables
Caption: were risk factors, and the remaining three (CCL22, CPA3, and MMP1) were protective factors (**Table 2**)  Univariate Cox regression analysis results of 23 differentially expressed stromal and immune genesCD36KCNE4VEGFCPDE1BBGNCPT1CGPX3NGFRSERPINE1CHST1FBLN7KCNJ8SLC2A3CD72APLP1SIGLEC1RASGRP2SPHK1NFATC1LRRN2CCL22CPA3MMP1

Paper: PMC7474368
